Paper: PMC10246687
Gene lists read by software from the paper's tables and supplementary files (Rummagene). Names were converted to human gene symbols, whatever the organism studied; row order is not kept.

Column: SC-014-D3SC01365K-s001.pdf-21-Atom_1
Genes (7): C3, C9, C5, C2, TBL1XR1, PLAC8, SUPT20H

Column: SC-014-D3SC01365K-s001.pdf-21-Atom_2
Genes (8): C9, PLAC8, C2, POLR3H, SUPT20H, BBS9, C4A, C12orf57

Column: SC-014-D3SC01365K-s001.pdf-22-Atom
Genes (9): C12orf57, C6, C9, BBS9, C3, C2, C5, TBL1XR1, C4A
